Paper: PMC6687715
Gene lists read by software from the paper's tables and supplementary files (Rummagene). Names were converted to human gene symbols, whatever the organism studied; row order is not kept.

Column: 41419_2019_1835_MOESM8_ESM.xlsx-KEGG_Genesymbol-Genesymbol
Caption: 3a. We focused on a set of cancer-specific signatures that are shown in Table **S2**  Table S2
Genes (2028): A2M AADAT AANAT AARS1 AARS2 AASDH ABAT ABCA13 ABCA2 ABCA3 ABCA6 ABCA8 ABCA9 ABCB1 ABCB6 ABCB8 ABCC1 ABCC10 ABCC11 ABCC4 ABCC5 ABCC6 ABCC8 ABCD1 ABCD3 ABCD4 ABCG1 ABCG2 ABCG4 ABCG5 ABL1 ABL2 ABLIM2 ABLIM3 ACAA1 ACAA2 ACACA ACACB ACAD8 ACADS ACADSB ACAT1 ACAT2 ACER2 ACIN1 ACLY ACOT1 ACOT2 ACOT4 ACOT7 ACOX2 ACOX3 ACP1 ACP4 ACSL4 ACSL6 ACSM4 ACSM5 ACSS3 ACTB ACTG2 ACTN1 ACTN4 ACVR1B ACY1 ACYP1 ACYP2 ADA ADAM17 ADCY1 ADCY2 ADCY3 ADCY4 ADCY5 ADCY6 ADCY7 ADCY9 ADH1B ADH6 ADI1 ADIPOQ ADIPOR1 ADIPOR2 ADORA2B ADRA2A ADRA2B ADRA2C ADSL AGA AGPAT1 AGPAT4 AGTR1 AHCYL1 AIM2 AIRE AK2 AK5 AK7 AKR1B1 AKR1C1 AKR1C4 AKT3 ALAD ALAS1 ALCAM ALDH1A3 ALDH1B1 ALDH2 ALDH3A2 ALDH3B2 ALDH4A1 ALDH6A1 ALDOA ALG1 ALG10B ALG13 ALG14 ALG2 ALG3 ALG5 ALOX12 ALOX12B AMACR AMD1 AMDHD2 AMHR2 AMOTL1 AMPD2 ANAPC1 ANAPC13 ANAPC2 ANGPTL4 AOC3 AP1B1 AP1M1 AP1M2 AP1S3 AP2B1 AP2M1 AP3B1 AP3D1 AP3M1 AP3S2 AP4B1 AP4M1 AP4S1 APC APC2 APP APPL1 AQP7 AQR AR ARAP2 ARAP3 AREG ARFGAP2 ARFGAP3 ARG2 ARHGAP35 ARHGDIB ARHGEF1 ARHGEF11 ARHGEF12 ARHGEF2 ARHGEF4 ARHGEF6 ARHGEF7 ARNT2 ARPC1A ARPC1B ARPC2 ARPC3 ARPC4 ARPC5 ARPC5L ARRB1 ARRB2 ARSB ARSG ASAH1 ASAH2 ASAP1 ASAP2 ASAP3 ASIP ASL ASPA ASS1 ATF4 ATG12 ATG3 ATG4C ATG4D ATP1A1 ATP1A4 ATP1B3 ATP2A3 ATP4A ATP4B ATP5F1C ATP5MC2 ATP5MC3 ATP5MF ATP5MG ATP5PB ATP5PF ATP5PO ATP6AP1 ATP6V0A1 ATP6V0A2 ATP6V0A4 ATP6V0C ATP6V0E1 ATP6V1C2 ATP6V1D ATP6V1E2 ATP6V1G1 ATP6V1H ATR AUH AURKA AVPR2 AXIN2 B3GNT3 B3GNT4 B3GNT5 B3GNT7 B4GALNT1 B4GALT2 B4GALT4 B4GALT5 B4GALT6 BACE2 BBC3 BBOX1 BCAS2 BCAT1 BCAT2 BCKDHB BCL2 BCL2L1 BCR BDKRB2 BECN1 BET1L BHLHE40 BHMT BID BIRC2 BIRC3 BIRC5 BLM BLNK BLVRA BLVRB BMP2 BMP4 BMP6 BMP7 BMP8B BMPR1B BRCA2 BTC BTRC BUB1 BUB1B BUD23 BUD31 C1GALT1 C1R C1S C3 C4A C4B C5 C8G C9 CAB39L CACNA1A CACNA1B CACNA1D CACNA1E CACNA1F CACNA2D2 CACNG4 CACYBP CAD CADM1 CADM3 CALD1 CALM2 CALML3 CALML5 CALR CAMK2A CANT1 CANX CAPN1 CAPN2 CARD6 CARD8 CARD9 CARS1 CARS2 CASP1 CASP10 CASP5 CASP7 CASP9 CBL CBR1 CBR3 CBS CCKBR CCL13 CCL14 CCL16 CCL17 CCL18 CCL20 CCL22 CCL24 CCL26 CCL4 CCL5 CCL7 CCL8 CCNA1 CCNA2 CCNB1 CCNB2 CCND1 CCNE1 CCNE2 CCNG1 CCNG2 CCNH CCR3 CD164 CD1A CD1B CD274 CD276 CD34 CD38 CD40 CD46 CD58 CD59 CD63 CD7 CD70 CD80 CD82 CDA CDC14B CDC20 CDC23 CDC25A CDC25B CDC25C CDC42 CDC45 CDC5L CDC7 CDH1 CDH3 CDH4 CDH5 CDIPT CDK1 CDK2 CDK5R1 CDK6 CDK7 CDKN1B CDKN1C CDKN2A CDKN2B CDKN2C CDKN2D CDS1 CDS2 CERK CES2 CFB CFD CFI CFL2 CFLAR CGN CHD8 CHEK1 CHEK2 CHERP CHMP1B CHMP2A CHMP4A CHMP4C CHMP5 CHRD CHRM1 CHRM3 CHRM5 CHRNA5 CHRNA7 CHRNB4 CHST11 CHST2 CHST4 CHST6 CIITA CKB CKS1B CLCA4 CLDN1 CLDN10 CLDN14 CLDN16 CLDN19 CLDN23 CLDN4 CLDN5 CLDN6 CLDN9 CLN3 CLN5 CLTA CLTB CLTCL1 CMA1 CMAS CMPK1 CMPK2 CNDP1 CNGB1 CNOT1 CNOT6 CNOT6L CNOT8 CNOT9 CNTNAP2 COASY COL4A1 COL4A2 COL4A4 COP1 COX10 COX11 COX15 COX4I1 COX4I2 COX5A COX5B COX6B1 COX6C COX7B COX7C COX8C COXFA4L2 CP CPA3 CPE CPOX CPT1A CPT1C CPT2 CRAT CRB3 CREB3L1 CREB3L2 CREB3L4 CREB5 CREBBP CRHR1 CRLF2 CRNKL1 CROT CRY2 CRYL1 CSAD CSF2 CSF2RA CSF2RB CSF3R CSK CSNK1A1 CSNK1D CSNK1E CSNK1G1 CSNK1G2 CSNK1G3 CSNK2A2 CSNK2B CTLA4 CTNNA1 CTNNB1 CTNNBIP1 CTPS2 CTSB CTSC CTSF CTSG CTSH CTSO CTSS CTSZ CUL1 CUL2 CWC15 CX3CL1 CX3CR1 CXADR CXCL1 CXCL10 CXCL11 CXCL12 CXCL16 CXCL3 CXCL5 CXCL6 CXCR4 CXXC4 CYB5R1 CYB5R3 CYBA CYC1 CYCS CYFIP2 CYP11A1 CYP17A1 CYP21A2 CYP27A1 CYP2C18 CYP39A1 CYP4F3 CYP7A1 CYP7B1 CYP8B1 CYSLTR1 DAPK1 DAPP1 DARS1 DBF4 DCC DCLRE1C DCN DCP1B DCP2 DCPS DCTD DCTN1 DCTN4 DCTN5 DCTN6 DCXR DDIT4 DDO DDOST DECR2 DEGS2 DERA DFFA DFFB DGKD DGKE DGKG DGKQ DGKZ DGUOK DHCR24 DHCR7 DHDH DHH DHRS4 DHX16 DHX38 DIAPH1 DIAPH2 DIAPH3 DIS3 DKK1 DKK2 DLAT DLD DLG1 DMD DNA2 DNAJC6 DNM1L DNM2 DNM3 DNMT1 DNMT3A DNMT3B DOCK1 DOLPP1 DOT1L DPYS DPYSL2 DPYSL5 DTYMK DVL1 DVL2 DVL3 DYNC1H1 DYNC1I1 DYNC1I2 DYNC2H1 DYNC2LI1 DYNLL2 E2F1 E2F2 E2F3 E2F4 E2F5 EARS2 EBP ECI1 ECI2 EDA2R EDAR EDN1 EDNRA EDNRB EEA1 EFNA1 EFNA3 EFNA4 EFNA5 EFNB1 EFNB2 EGF EGFR EGLN1 EGLN2 EHD1 EHD2 EHD4 EHMT1 EHMT2 EIF4A3 EIF4B EIF4E EIF4E2 EIF4EBP1 EIF4G1 ELK1 ELOVL2 ELOVL5 ENDOD1 ENO1 ENPP1 ENTPD5 ENTPD8 EPAS1 EPB41L1 EPB41L2 EPHA2 EPHA4 EPHA7 EPHB1 EPHB2 EPHB3 EPHB4 EPHB6 EPHX2 EPN2 EPN3 EPOR EPRS1 ERBB3 ERBB4 ERN1 ESAM ESPL1 ETNK2 ETS1 ETS2 ETV6 ETV7 EXO1 EXOSC5 EXOSC9 F11R F2R F2RL2 F5 F7 FABP5 FABP6 FAH FAR1 FARS2 FARSA FARSB FAS FASN FBP1 FBXO43 FBXO5 FBXW11 FDPS FECH FEN1 FES FGD1 FGD3 FGF11 FGF13 FGF17 FGF8 FGF9 FH FHIT FLAD1 FLOT1 FLT3 FMO5 FOSL1 FPGT FPR2 FRAT1 FRAT2 FTCD FUCA1 FUT2 FUT3 FUT4 FUT7 FUT8 FXYD2 FYN FZD10 FZD4 FZD5 FZD6 FZD7 FZD9 GAB1 GABARAP GABARAPL1 GABBR2 GABRA3 GABRE GABRG1 GABRG3 GABRP GABRR2 GADD45A GADD45G GAL3ST1 GALC GALK1 GALNS GALNT10 GALNT12 GALNT13 GALNT14 GALNT17 GALNT2 GALNT3 GALNT4 GALNT6 GALNT7 GALNT8 GALR2 GAMT GAPDH GART GAS1 GATM GBE1 GBGT1 GCLM GCNT1 GCNT2 GCNT3 GCNT4 GDA GDF5 GDF7 GFPT2 GGA2 GGA3 GGPS1 GGT5 GHR GHRHR GIPR GJA1 GLG1 GLI2 GLI3 GLP1R GLP2R GLRB GLS GLS2 GLUD1 GLUL GMDS GMPPB GMPR GMPR2 GMPS GNAI1 GNAI3 GNAL GNAQ GNB3 GNB4 GNE GNG10 GNG11 GNG4 GNG5 GNPDA1 GNPDA2 GNPNAT1 GNPTAB GNPTG GNS GOSR1 GOT1 GOT2 GPAM GPD1 GPD1L GPD2 GPI GPR156 GPR37 GPR83 GPX4 GPX7 GRB2 GRIK2 GRIK3 GRIK4 GRIN2A GRIN2B GRIN2D GRK3 GRK5 GRK6 GRK7 GRM2 GRM4 GRM5 GRM6 GRPR GSTA4 GSTM2 GSTM3 GSTM4 GSTO2 GSTP1 GSTZ1 GTF2E2 GTF2F1 GTF2F2 GTF2H4 GTSE1 GUCA1A GUCY1A1 GUCY1B1 GUCY2C GUCY2D GZMB H2AC4 H2AC6 H2AJ H2AX H2AZ1 H2BC11 H2BC21 H2BC5 H2BC9 H3C1 H3C13 H3C2 H3C7 HACL1 HADHB HAGH HAGHL HARS1 HARS2 HCK HDAC2 HEMK1 HGD HGS HHEX HHIP HIF1A HK3 HLA-A HLA-B HLA-C HLA-DOA HLA-DOB HLA-DQA2 HLA-DRB1 HLA-E HLA-F HLA-G HMBS HMGB1 HMGCL HMGCR HMGCS1 HNF4G HNMT HNRNPA3 HNRNPC HNRNPM HPGDS HPRT1 HRH1 HSD17B12 HSD17B4 HSD17B7 HSD17B8 HSD3B7 HSP90B1 HSPA1L HSPA2 HSPA4 HSPA9 HSPD1 HTR1D HTR4 HTR6 HTRA2 IARS1 IARS2 ICA1 ICAM1 ICAM2 ICOS ICOSLG ID1 ID4 IDE IDH3G IDO1 IDUA IFI30 IFNAR2 IFNB1 IFNE IFNGR1 IFNGR2 IGF1 IGF2R IGFBP3 IKBKB IKBKE IKBKG IL10RB IL11 IL12A IL12RB1 IL12RB2 IL13 IL13RA1 IL15 IL15RA IL18 IL18R1 IL1A IL1B IL1R2 IL1RAP IL20 IL20RA IL20RB IL21R IL22RA1 IL23A IL23R IL24 IL2RA IL4I1 IL6ST IL7 IMPA1 IMPA2 IMPDH1 IMPDH2 INMT INPP1 INPP4A INPP4B INPP5A INPP5B INPP5J IQGAP2 IQGAP3 IQSEC1 IQSEC2 IRAG1 IRAK1 IRAK2 IRAK4 IRF5 IRS1 ISY1 ITGA10 ITGA2B ITGA5 ITGA6 ITGA9 ITGAE ITGB1 ITGB4 ITGB5 ITGB7 ITGB8 ITPK1 ITPKB ITPR1 ITPR3 IVD JAK3 JAM2 KARS1 KCNJ11 KCNMA1 KDELR2 KDELR3 KIR2DL4 KISS1R KIT KITLG KRT18 L1CAM LAMA1 LAMA2 LAMB2 LAMB3 LAMC1 LAMC2 LAMP1 LAMP2 LAMP3 LCAT LCLAT1 LCMT1 LCMT2 LCT LDHA LDHAL6B LDHB LDHC LDHD LEF1 LEFTY2 LGMN LHB LIF LILRB3 LIMK1 LIMK2 LIPA LIPE LLGL1 LMNA LMO7 LNPEP LPAR1 LPAR2 LPAR3 LPAR6 LPCAT2 LPCAT3 LRP2 LRP6 LSM2 LSM4 LSM6 LSM7 LSS LTA4H LTBP1 LTBR LTC4S LYN LYPLA2 MACROH2A1 MACROH2A2 MAD1L1 MAD2L1 MAD2L2 MAGI1 MAGI3 MAGOH MAGOHB MALT1 MAN1A1 MAN1C1 MAN2A1 MAN2B1 MAN2B2 MAOA MAP2K1 MAP2K3 MAP2K4 MAP2K7 MAP3K5 MAPK12 MAPK14 MAPK3 MAPK7 MAPK9 MAPT MARS2 MAT2A MAT2B MAVS MAX MBOAT7 MCCC1 MCCC2 MCM2 MCM3 MCM4 MCM5 MCM6 MCM7 MDH1 MDH2 ME2 ME3 MEFV MET METTL6 MFSD8 MGAT3 MGAT4A MGAT4B MGAT5 MGST2 MGST3 MINPP1 MIOX MKNK1 MKNK2 MLH1 MLH3 MLNR MMAB MMP1 MMP7 MOGS MPG MPI MPL MPST MPV17L MPZ MPZL1 MRAS MS4A2 MSH2 MSH3 MSH6 MSN MTAP MTHFD1L MTHFD2 MTHFR MTMR2 MTREX MUTYH MVD MYC MYH14 MYH15 MYH9 MYL12A MYL5 MYO10 NADSYN1 NAE1 NAGLU NAGS NAMPT NANP NANS NAT1 NCAM1 NCAM2 NCBP1 NCF2 NCF4 NCK1 NCK2 NCKAP1 NCOA4 NDUFA10 NDUFA11 NDUFA2 NDUFA5 NDUFA6 NDUFA9 NDUFB10 NDUFB3 NDUFB5 NDUFB9 NDUFC1 NDUFS3 NDUFS4 NDUFS5 NDUFS6 NDUFV1 NEDD4 NEDD4L NEFL NEFM NEIL1 NEIL3 NEO1 NFATC1 NFATC3 NFATC4 NFKB2 NFKBIB NFKBIE NFYA NFYC NGEF NHERF2 NLK NME3 NME4 NME5 NME6 NMNAT3 NMUR1 NOD1 NOS2 NOTCH1 NOTCH4 NPAS2 NPBWR1 NPC1 NPC2 NPFFR1 NPR2 NR5A2 NRAS NRG2 NRG4 NRXN2 NRXN3 NSDHL NSF NT5C2 NT5E NTN1 NTN4 NTSR1 NTSR2 NUCLEOLIN NUDT12 NUDT19 NUDT2 NUDT5 NUDT9 OCLN OCRL ODC1 OGDH OGDHL OPRK1 OR2C1 OR2H2 OR2L13 OR7A5 ORC1 ORC3 ORC6 OSM OSMR OXA1L OXCT1 OXCT2 P2RX4 P2RX5 P2RY1 P2RY2 P2RY6 P4HA2 PAK3 PANK1 PANK3 PANK4 PAOX PAPOLG PAPSS1 PARD3 PARD6B PARK7 PARN PARP3 PARS2 PATL1 PAX6 PCCB PCK2 PCNA PCYT1B PDCD1LG2 PDCD6IP PDE10A PDE1A PDE1C PDE2A PDE3A PDE4A PDE4B PDE4D PDE6A PDE6B PDE6D PDE7A PDE9A PDGFD PDHA1 PDHB PDIA4 PDPK1 PDSS1 PECAM1 PECR PER2 PERP PEX1 PEX11A PEX11B PEX11G PEX12 PEX13 PEX19 PEX2 PEX7 PFKL PFKP PFN1 PFN2 PGAM1 PGAM4 PGD PGK1 PGM1 PGM2 PGR PGS1 PHF5A PHKB PHKG2 PHPT1 PHYH PI4KA PI4KB PIAS1 PIAS3 PIGA PIGB PIGG PIGH PIGM PIGN PIGO PIGP PIGQ PIGS PIGT PIGV PIGX PIGZ PIK3AP1 PIK3C2A PIK3C2B PIK3C3 PIK3CB PIK3CD PIM1 PIM2 PINK1 PIP4K2C PIP5K1C PISD PITX2 PIWIL1 PIWIL4 PKMYT1 PLA2G10 PLA2G12A PLA2G4A PLA2G4D PLA2G4E PLA2G4F PLAU PLAUR PLCB3 PLCB4 PLCD1 PLCD4 PLCE1 PLCG1 PLCG2 PLD1 PLIN1 PLK1 PLOD1 PLOD2 PLOD3 PLRG1 PLTP PLXNA1 PLXNA2 PLXNB3 PML PNP PNPT1 POLA2 POLD1 POLD2 POLD4 POLE POLE2 POLE3 POLL POLR1A POLR1B POLR1C POLR1E POLR1H POLR2A POLR2D POLR2F POLR2I POLR2L POLR3C POLR3D POLR3F POLR3G POLR3K POMC PPA2 PPARA PPARD PPARG PPARGC1A PPBP PPCS PPIE PPIH PPIL1 PPP1CB PPP1R3C PPP1R3D PPP2CA PPP2R2A PPP2R5A PPP2R5D PPP3CB PPP3R1 PPT1 PQBP1 PREX1 PRF1 PRG2 PRICKLE1 PRICKLE2 PRIM2 PRKAA1 PRKAA2 PRKAB1 PRKAB2 PRKAG1 PRKAG3 PRKAR1A PRKAR1B PRKAR2B PRKCA PRKCD PRKCH PRKCI PRKCQ PRKDC PRKG1 PRKN PRKX PRL PRLR PRNP PROS1 PRPF18 PRPF3 PRPF38A PRPF40A PRPS2 PRSS3 PSD2 PSD3 PSD4 PSEN1 PSEN2 PSMA4 PSMA5 PSMA7 PSMA8 PSMB1 PSMB2 PSMB4 PSMB8 PSMB9 PSMC2 PSMC3 PSMC4 PSMD1 PSMD14 PSMD2 PSMD4 PSMD7 PSMD8 PSME1 PSME4 PSTK PTCH1 PTDSS1 PTEN PTGER3 PTGES PTGFR PTH2R PTPRB PTPRF PTPRN2 PTPRZ1 PTTG1 PTTG2 PUF60 PVR PXMP4 PYCARD PYCR1 PYGB RAB11A RAB11FIP1 RAB11FIP3 RAB11FIP4 RAB11FIP5 RAB23 RAB31 RAB5B RAB5C RABEP1 RAC3 RAD21 RAD50 RAD51 RAD51B RAD54B RAD54L RAET1G RAET1L RAG1 RALBP1 RAMP1 RAMP2 RAPGEF3 RAPGEF4 RARA RARB RARS1 RARS2 RASA1 RASGRP3 RASSF5 RB1 RBKS RBL1 RBL2 RBM17 RBM22 RBM8A RBX1 RCHY1 RDX RELT RENBP RET RFC2 RFC3 RFC4 RFC5 RFX5 RFXAP RHEB RHOA RHOH RHOQ RIPK1 RIPK2 RIPK3 RNASEH1 RNASEH2A RND1 RNF41 ROBO1 ROBO3 ROCK2 RPA1 RPA2 RPA4 RPE RPIA RPN1 RPRM RPS6KA1 RPS6KA3 RPS6KA5 RPS6KA6 RRAS2 RRM1 RRM2 RRM2B RUFY1 RUVBL1 RXFP1 RXRA RXRB RYR3 S1PR1 S1PR2 S1PR3 S1PR5 SARS2 SART1 SAT1 SCARB2 SCD SCD5 SCNN1A SCP2 SDC1 SDC2 SDHB SDHD SEC61A1 SEC61G SEC62 SELP SEMA3A SEMA3B SEMA3C SEMA3D SEMA3F SEMA3G SEMA4B SEMA4D SEMA4F SEMA5B SEMA6B SEMA6C SEMA7A SEPSECS SERPINA5 SERPINB5 SESN1 SETD1B SETD2 SETD7 SF3A2 SF3A3 SF3B3 SF3B4 SF3B5 SFN SFRP1 SFRP2 SFRP5 SGCD SGK1 SGPL1 SGPP2 SGSH SH2B2 SH2D1B SH3BP2 SH3GL1 SH3GL2 SH3GL3 SH3GLB1 SH3GLB2 SH3KBP1 SHC2 SHC3 SHC4 SHISA5 SHMT2 SKIC3 SKIC8 SKP1 SKP2 SLC11A1 SLC1A2 SLC25A4 SLC25A5 SLC27A1 SLC27A2 SLC27A4 SLC27A6 SLC2A1 SLC38A3 SLC9A1 SLC9A3 SLC9A6 SLIT2 SLIT3 SLK SLU7 SMAD1 SMAD3 SMAD5 SMAD6 SMAD9 SMAP1 SMAP2 SMC1A SMC1B SMC3 SMNDC1 SMO SMPD3 SMUG1 SMURF1 SMURF2 SNAI1 SNAI2 SNAP23 SNAP29 SNCA SNRNP40 SNRPA SNRPA1 SNRPB SNRPC SNRPD1 SNRPD3 SNRPG SOCS1 SOCS2 SOD2 SORT1 SOS1 SOX17 SP1 SPCS1 SPDYA SPHK1 SPHK2 SPP1 SPTLC2 SRC SRD5A1 SREBF1 SRGAP1 SRGAP2 SRM SRP14 SRP19 SRP54 SRP9 SRPRB SRSF10 SRSF2 SRSF3 SRSF4 SRSF5 SRSF6 SRSF7 SSB SSBP1 SSH3 SSTR3 SSX2IP ST3GAL2 ST3GAL3 ST3GAL4 ST3GAL6 ST6GAL1 ST6GALNAC3 ST6GALNAC6 ST8SIA1 STAG1 STAM STAM2 STAMBP STAT1 STAT5B STEAP3 STIP1 STK11 STK36 STON1 STS STT3A STX10 STX18 STX19 STX1B STX6 SUCLA2 SUCLG1 SUCLG2 SUFU SUGT1 SULT1A1 SULT1A2 SULT2B1 SUMF1 SUOX SUV39H1 SUV39H2 SYK TAB3 TAF11 TAF13 TAF2 TAF4B TAF5 TAF5L TAF6 TAF7 TAF7L TAF9 TAF9B TALDO1 TAP1 TAP2 TAPBP TARS1 TBK1 TBP TBPL1 TCF7 TCF7L1 TCF7L2 TDG TDO2 TENT4A TFDP1 TFDP2 TFG TFRC TGFA TGFB3 THBD THBS3 THPO THRB TIAM2 TICAM1 TIRAP TJAP1 TJP2 TJP3 TK1 TK2 TKT TLR1 TLR2 TLR3 TLR6 TLR9 TM7SF2 TMLHE TNF TNFAIP3 TNFRSF10A TNFRSF10B TNFRSF10D TNFRSF11A TNFRSF11B TNFRSF12A TNFRSF1A TNFRSF21 TNFRSF25 TNFRSF4 TNFRSF8 TNFRSF9 TNFSF12 TNFSF13 TNFSF13B TNFSF15 TNFSF9 TNNT2 TOLLIP TOMM40 TOMM40L TOP3B TP53I3 TPI1 TPM2 TPM4 TPO TPP1 TRA2A TRA2B TRAF1 TRAF3 TRAF5 TRDMT1 TRIP10 TRIP6 TRMT11 TSC1 TSC2 TSG101 TSHR TSLP TSPO TTK TUBA1A TUBA1B TUBA1C TUBA4A TUBA8 TUBB TUBB2A TUBB2B TUBB3 TUBB4A TUBB6 TUSC3 TXNDC12 TXNRD1 TYMP TYMS U2SURP UBA7 UBC UBE2G2 UBE2J1 UBE2J2 UCHL1 UCK2 UGCG UGDH UGP2 UGT2B7 UGT8 ULBP1 ULBP2 ULBP3 ULK1 ULK2 UMPS UNC5A UNG UPP1 UPRT UQCR11 UQCRFS1 UQCRH UQCRHL UQCRQ UROC1 USP39 USP8 UXS1 VAMP2 VAMP4 VANGL2 VARS1 VASP VAV3 VCAM1 VEGFA VIPR1 VPS25 VPS36 VPS37A VPS37B VPS37C VPS4A VTI1B VWF WARS1 WASF1 WASF2 WASF3 WASL WIF1 WNT10A WNT2B WNT3 WNT4 WNT5B WNT6 WNT9B WWP1 XCL1 XIAP XRCC2 XRCC3 XRN1 XYLB YARS1 YES1 YKT6 YOD1 YWHAG YWHAH YWHAQ ZBP1 ZBTB16 ZBTB17 ZFYVE16 ZMAT2
